Source: Rummagene, which extracts columns of genes from supplementary tables. Genes are given as human symbols even where the study used another organism, and not in the table's order.

Genes (25): MCCC2 ACSF3 HSPD1 DYNC1H1 SREBF1 ARL14EP ERCC6 COL3A1 CYP2A6 GNS HLA-DQB2 GORAB LHX4 NOTCH2 MYO5B NR3C2 SNRNP200 RP1L1 RGPD8 FUT5 SPTA1 CGB5 GRM1 PROM1 BCL10
Column: 13052_2020_Article_925.nxml--Gene
Caption: Compared with control group, a total of 910**2**  The 30 most frequent mutations in SMA patientsSPTA1FUT5MCCC2ARL14EPGNSCOL3A1HSPD1SREBF1CYP2A6SDHAP1LHX4RGPD8PROM1HLA-DQB2ERCC6NOTCH2GORABDYNC1H1ACSF3MYO5BBCL10CGB5SNRNP200NR3C2GRM1RP1L1CELP

Paper: PMC7641840
